Source: Rummagene, which extracts columns of genes from supplementary tables. Genes are given as human symbols even where the study used another organism, and not in the table's order.

Genes (796): SLCO4A1, AGRN, COL4A1, CD74, SIGLEC15, PTPRN, PSD3, FKBP5, ITGB1, PLCB1, GMPR, RIPOR3, SLC2A6, HRCT1, SLC24A1, AK5, MPEG1, ZMAT4, PRKAG2, TIPARP, PPARG, COPS8, HES1, PREX1, OSMR, SMOX, ASPN, SYNJ2, CD9, NNMT, BCL3, GCH1, GLI2, EBF3, SLC16A12, SRGN, RGMB, MOXD1, TSLP, CCKAR, CCL2, CNTNAP1, INHBB, CYP1B1, CYTH4, FBLN5, SLC2A13, SDC2, GREM1, RHOB, SLC16A4, AOPEP, ADI1, RIPK2, PKIG, NGEF, ZC2HC1C, CD84, CFAP69, SPON2, FBLN1, GXYLT2, NEXN, NREP, KCNA4, NR4A3, AFF2, FGFBP2, CFD, STXBP6, FHOD3, RARRES1, NTN1, STEAP2, PVR, PLK1, SPTBN5, SRM, CIMAP1B, TSHZ2, GPC6, SLC4A4, B3GALNT1, CD34, IL33, B4GALT1, ARL6IP5, CACNB2, PIK3IP1, NFIA, GLRB, ACP5, XG, HSPB7, ACSS1, KIF2C, NR4A2, SHANK1, CHDH, NTM, FOXQ1, KCTD12, HLA-B, AOX1, ABCC2, CYS1, GSTM3, EEPD1, ZDHHC3, FAM20C, KIAA0408, ZFP36, GCHFR, GALNT12, ROBO1, OLFML3, RTN2, APOE, BHMT2, TENT5B, ST3GAL5, ST8SIA5, HMOX1, ADCY4, SHISAL1, EPSTI1, HLF, MRPS6, RRM2, COQ8A, PIK3AP1, MAD2L1, ADAM19, H2BC15, OGN, MYC, INSIG1, CDKL1, TREM2, CAV1, PDGFC, TAFA5, PLD1, GAP43, COL8A2, AVL9, CD52, ARHGDIB, PTPRD, TMEM45A, TLE3, STAMBPL1, COL24A1, ADH1B, MT1F, SERPINA1, BDKRB1, DPP4, SELENOP, PCBP3, PPIP5K1, SLC22A23, CD7, PDGFRB, ATF5, INSYN2B, DLK1, VIT, SH3D19, CPM, PLA2G7, PSTPIP1, MAMDC2, ANGPTL7, NQO1, DCUN1D3, FNDC1, CDCP1, TMEM158, OLFML2A, ASS1, SECTM1, GPD1L, BUB1B, VEGFA, PRKD1, PIM1, NCAM2, SLC22A4, OLFM2, CAND2, DHCR24, TP53I11, KIAA1755, SIX2, JAG1, PRUNE2, ITGAX, APOD, PMP22, SLCO2B1, TOX2, RSAD2, EREG, IL7R, KCNT2, KLF6, RFPL4B, ALOX15B, LPL, CCNB2, KIF20A, ASPM, ARRDC3, GPSM2, MYLK, FAM180B, LYPD1, NAMPT, PTGER4, C1QA, ANKRD33B, SLC44A1, PDE4B, DKK3, ITPRIP, NT5E, RCAN2, TMEM106C, IL21R, IL17RE, DHCR7, SKIDA1, ERRFI1, DGAT2, FBP1, BHLHE41, GRB14, TRPS1, NMT1, SERPINI1, GLUL, GCNT1, AURKA, ETV4, ANGPTL1, GPRC5A, KLF5, SEMA4B, AUTS2, CH25H, NFYB, LGR4, DBI, TENM2, WWTR1, TM4SF19, TOP2A, SERPING1, CIDEC, GDF10, SBSN, BAALC, SACK1H, SEPTIN11, HSD17B7, IGSF6, COL5A3, RECK, AASS, CLEC3B, S1PR3, POU2F2, EPGN, DPYSL3, TIMP4, NID1, LYNX1, KHDRBS3, STOM, RNASE4, TACR1, CD53, KLF9, F10, GTPBP2, TTN, RAB3B, GREM2, FGF10, CENPF, CDCA8, MFAP5, COL6A6, MMP7, KCNG1, PLSCR4, SLC9A7, CX3CL1, CMPK2, SERPINA5, B3GNT5, C1QTNF2, ADGRL4, SORT1, FGL2, ITGB3, NCKAP1L, MMP1, CENPE, CYTH3, PLIN2, BMP2, IFI44L, ABCA3, SLCO2A1, DAPK2, LAMA2, ENOX1, SORBS1, CRLF1, BDNF, PRDM1, TNFRSF9, CPT1A, TMEM65, DCN, IL4R, RASSF2, UNC13D, SH2D4A, CDON, GPM6B, FAM107A, INHBE, ZFP36L2, SOCS1, PTGES, SPP1, ANKRD1, ANKH, TRAF1, PNPLA2, PHLDA1, SOX9, CYBRD1, MTSS1, ZHX3, ZC3H12A, CYBB, IQGAP3, ALDH1A1, ITGA11, LOXL2, DUSP4, BID, MYOC, BEST1, CEP55, ARHGAP29, SLC40A1, EGR1, KCNJ8, SAMD10, AHRR, CFB, GLCCI1, HGF, ARHGEF2, DUSP1, TNFRSF10A, SUSD6, KCNK2, THBS1, ETNK2, UBA6, NMI, SLC6A6, CILP, CCL7, SDC1, CHST2, CDH6, TCF7, SPI1, TNFRSF21, NTAN1, EPDR1, PER3, ZBTB16, TRAP1, CCDC69, BDKRB2, FADS2, SLC19A3, CUTC, KSR1, EPB41L4B, VWA8, CAB39L, CCDC13, GDAP1, ACSL1, MYL9, PALMD, GCAT, CCDC71L, FAM43A, STK38, CTSK, CD36, SHB, TNFAIP8, CST3, DRAM1, SMOC1, SH3RF2, MT2A, GJA1, TYMP, SNX9, MT1E, HIP1R, GALNT16, SERPINA3, SUN1, TMEM64, COL4A4, DCLK1, STK32B, KLF11, PHLDB1, STEAP1, ADARB1, SPRED1, SEPTIN6, IL16, NR2F2, RAMP1, LAMA4, IL36B, TMEM100, TBXAS1, SLC39A14, TNFRSF11B, ALDH3A1, RGL1, HINT3, S100A13, SLC8A1, DPT, THRB, DOK6, HPSE, GPR153, PTGS2, TMOD1, PER1, ANG, BMP4, KLHDC7B, SYNPO, MEF2A, ZNF608, ARHGEF37, LAMC2, SHMT2, DGKI, CYP24A1, EDIL3, ST6GALNAC3, MMD, PCYT2, IER3, AR, DTWD1, CORO6, SLC7A1, TJP2, IGFBP3, RBP4, HDAC7, BCR, SFRP4, NFATC2, SPRY4, TBC1D16, SPATA13, EPHA5, STAB1, EXT1, TTPAL, GPNMB, SPRED3, MT1M, PTPN22, PRC1, CHST1, SEL1L3, CEBPB, C1GALT1, UAP1, FGF1, LDLR, PHLDB2, NRP2, LRRC15, EPHB2, TREM1, MITF, PTGFR, CHRNA3, CDH2, AFF3, ID4, FXYD1, CYFIP2, KIF14, HSPB1, VGLL3, STARD9, IL1B, GRIA1, SUSD2, DNAJB4, ST14, LOX, FAT4, FDFT1, LCP1, OMD, CYB5A, AFAP1L1, UBE2C, BMERB1, FOXO3, TMSB4X, MASP1, TSC22D3, PAFAH1B3, TNFAIP3, GADD45B, CLGN, CADM1, SLC7A14, CAP2, USP33, RIPOR2, IL33R, GAS1, PCK2, RNF24, NR0B1, ACAT2, FSTL3, OSBP2, MTCL1, ITM2B, MEIS1, CHCHD7, ADGRB2, ADAM33, TPD52L1, GLRX, GSAP, FABP4, TMEM132A, PGF, JAGN1, WARS1, ALDH1A3, PTGFRN, SPON1, MX1, KIF18B, CD82, ZSCAN31, MRC1, BIRC5, DUSP10, IGF1, CLDN11, DLGAP5, SNX10, RCAN1, SLC14A1, LONP1, PLEK, PLEKHG5, ZEB1, AXIN2, GBP5, MME, IL13RA1, TRIM29, MAOA, APOC1, FOXO1, NTRK2, CRYAB, LAPTM5, EPAS1, G0S2, SLC1A3, HK3, MAT2A, SERPINE2, TACC2, MFGE8, GBP4, IFI30, NAV2, HIF3A, GASK1B, EPHB3, TMT1A, MEGF6, LXN, CDC20, TAGLN, BHLHE40, GALNT5, PLA2G4A, ACSL4, SLIT2, NRP1, IRAK2, CRISPLD2, RUNX1, CCNB1, AGTR1, DMKN, MFAP4, C1QTNF7, ADAM12, IL6, MT1X, NPC2, COL15A1, GSTM5, ELL2, PDK4, ACADVL, ALDH3B1, SCN9A, HAS1, OSER1, RAB23, LACC1, MMP9, EPHB6, SEMA6D, TTC9, PPFIBP2, SERTAD4, NT5DC3, SLC17A5, SYNDIG1, BUB1, TWIST2, RAB39B, THBD, HSD17B11, TLR4, GSN, PRADC1, ABCA1, TNFAIP6, ADAMTS6, FAP, ANXA10, MYEF2, SESN1, TSPAN11, IL26, GDF15, HHAT, BRCA2, PTK2B, ADGRB1, TIPE3, IGF2BP2, FZD7, ABAT, EEIG2, CIART, SPAG17, CMKLR1, KCNQ3, TNC, PDE4D, FMNL1, CCN4, DTNA, SMARCD2, RGS3, ACKR4, NEBL, SESN3, SNAI2, ENG, FAM110B, COL28A1, CXCL3, WNT5A, ADGRD1, GMNN, ITGA6, SPC24, LRRN4CL, ITGA5, GPR68, CDCA5, CHIT1, PIK3R1, TACC3, GATA6, FGF7, PTHLH, SLC5A3, TNFRSF11A, HIGD1A, RAMP2, HSPA5, CREB5, INHBA, COG5, HYOU1, SGIP1, PCDH7, ICAM1, TRNP1, FGF13, PNRC1, PLCL1, CNTN3, JUP, CCND3, VCAN, RAB38, CDT1, RAB36, ISYNA1, ARL10, CARD10, ASL, ETV1, CTHRC1, FAM20A, GDF5, GFPT2, RFX8, TGFB2, TXNRD1, PHYHIP, ANKRD9, WWC1, SEMA5A, C1QTNF1, TRIM7, HSD11B1, LIPA, NGF, PDGFD, SYNE3, CCN3, ABCC9, GAS7, PLXNA4, RAB27B, PRR11, CACNA1G, CYTL1, TGFBR1, MARCKS, KCNS3, HSPB2, PCDH10, PODXL, MAMDC4, ETV5, EGR3, ADAMTS7, RND3, SPRY2, TNFSF11, DLG3, ABHD5, GSDME, UNC5B, CD163, GUCY1A2, NPTX1, MEOX2, DEPP1, HIPK2
Column: 41467_2024_45341_MOESM8_ESM.xlsx-Significant_DEGs-gene

Genes (775): CDCA5, CENPF, INHBB, TNFAIP6, SLC7A1, TGFB2, SLC22A4, CXCL3, MT1E, EPAS1, PDE4B, DPYSL3, PAFAH1B3, MMP9, CCL7, KIF14, SNX10, PHLDA1, TMEM45A, CFAP69, FAM43A, NR4A2, CCDC71L, GSAP, TP53I11, SOX9, KIF20A, SPAG17, ZMAT4, THBS1, GREM1, TNFRSF21, ARHGEF37, LOX, PRDM8, SPC24, C1QTNF7, OLFML3, B3GNT5, NTM, COL5A3, NRP2, PTK2B, ERRFI1, NPC2, CARD10, BHLHE40, HLF, SLC4A4, SHANK1, FZD7, JAG1, SRGN, IRAK2, ASL, CDC42EP2, KCNT2, SH3D19, PRADC1, BRCA2, TMEM132A, AVL9, VGLL3, SERTAD4, KIAA0408, ST3GAL5, PTPRN, NREP, MAT2A, GDAP1, SFRP4, NMI, EPHB3, PLCB1, MITF, CLGN, TMSB4X, OSMR, NT5DC3, GLUL, SAMD10, IL26, SOCS1, BDKRB2, TXNRD1, PTGFRN, C1QA, TENM2, SNX9, RASSF2, DPP4, EXT1, APOD, TLR4, BID, SLC17A5, SESN1, IL4R, CYBRD1, SLC14A1, BMP2, PCYT2, SPP1, ETNK2, CCDC69, ABCA3, MPEG1, TGFBR1, SACK1H, TBXAS1, PTHLH, PCK2, DEPP1, KLF4, PKIG, PDGFRB, GSN, CDCA8, CDCP1, GAS1, MT1M, CHST1, STAMBPL1, GDF10, KCNS3, HIP1R, ETV5, LRRC15, MMP1, CFD, CTHRC1, LAMA4, KSR1, CIDEC, ALDH3B1, DLK1, CTSK, CILP, CIART, BEST1, CCNB1, ADAM19, CYFIP2, CMPK2, GCHFR, ZEB1, ANKRD33B, GCAT, SLC16A12, TMEM100, GLRB, MRC1, APOE, TIPE3, BCR, TNFRSF9, AR, RGL1, EPDR1, TNFRSF10A, RAB3B, NFYB, PRKD1, C1QTNF2, SLC39A14, OSER1, CPM, ELL2, GXYLT2, KCNQ3, STARD9, HGF, UNC5B, ARRDC3, INHBE, ICAM1, CORO6, FBLN5, PNPLA2, GMNN, HES1, CD52, STOM, SERPINA3, TCF7, ADARB1, UAP1, ZDHHC3, LRRN4CL, FAM20A, AFAP1L1, TWIST2, BHMT2, KLF5, IER3, STEAP2, ITGB3, GPD1L, IGF2BP2, GAS7, RNF24, PLXNA4, HYOU1, HSPB7, CYTL1, CEP55, DTWD1, THRB, AFF3, SH3RF2, SESN3, SNAI2, HSPB1, UBA6, GPRC5A, SEMA5A, NNMT, IFI30, SDC2, KCNK2, CD7, PLD1, MAMDC2, NRP1, GCH1, MTSS1, HK3, GRIA1, RARRES1, GREM2, CIMAP1B, COL28A1, TMOD1, SLC6A6, CAB39L, PIK3AP1, DCLK1, ACSL4, CCL2, TSLP, BUB1B, GASK1B, CADM1, TREM2, SUSD6, CHDH, FAT4, SH2D4A, EPSTI1, GALNT16, SHISAL1, COL6A6, FOXO3, TIPARP, TRIM7, CD74, CD59, PREX1, ZBTB16, DRAM1, ITGB1, ITGA6, POLR3D, ZFP36L2, BUB1, NQO1, EPHA5, SMOC1, PLA2G7, DNAJB4, ARL10, MYOC, B3GALNT1, MAOA, IL6, CD84, OSBP2, AGRN, MEGF6, IL33, SERPING1, PLEK, RAB23, ASPM, HIF3A, IL13RA1, TNFAIP3, CYTH4, ABCC2, CMKLR1, FABP4, DUSP10, DPT, CHST2, ST8SIA5, KLF11, TSC22D3, SMARCD2, GSDME, IL21R, PTGFR, PLK1, RAB39B, SBSN, WNT5A, ASPN, ANGPTL7, CUTC, H2BC15, MEIS1, RUNX1, SEL1L3, SPRED1, CDKL1, GAP43, C1QTNF1, CRLF1, MTCL1, TOX2, SUN1, ADCY4, TTPAL, BDKRB1, SRM, NR4A3, NAMPT, ADGRB1, PRDM1, LBP, NR0B1, NID1, TM4SF19, LGR4, PLIN2, SERPINE2, ARHGEF2, MAD2L1, ROBO1, ANG, FBP1, TACC2, GPR68, PTPRD, MEF2A, KCNA4, NTN1, ASS1, WARS1, TENT5B, ZSCAN31, FMNL1, GLI2, SELENOP, PCDH7, MBOAT7, VEGFA, CCN4, SUSD2, SMOX, CDT1, CEBPB, TACC3, MEOX2, NFATC2, WWTR1, CHCHD7, SEPTIN6, ARHGAP29, EEIG2, SLC44A1, ADGRL4, ID4, NTRK2, FAM110B, CDC20, TBC1D16, DHCR24, OGN, CX3CL1, TMEM158, FDFT1, WWC1, NGF, PPARG, TACR1, COL24A1, AOX1, CNTNAP1, ANKH, ACAT2, SDC1, FAM107A, HIGD1A, SIX2, SYNE3, SLC7A14, RRM2, ITGA11, BCL3, PRR11, KLF6, TNFRSF11A, TTN, AK5, CAND2, DBI, PVR, SPON1, SLCO4A1, CHRNA3, ISG15, EGR1, SLC16A4, KLF9, CH25H, AASS, GDF5, TRAF1, EDIL3, ACSS1, ACP5, RND3, COG5, LYPD1, FBLN1, DTNA, TNFAIP8, USP33, BDNF, GRB14, GALNT12, SLC40A1, SECTM1, RAB36, NCAM2, PRKAG2, HSD17B11, KHDRBS3, FGL2, LPL, CAP2, LIPA, IL17RE, PER3, CRYAB, FOXQ1, DKK3, PMP22, SCN9A, LACC1, XG, TMEM106C, PPFIBP2, PNRC1, SLC8A1, TMEM65, CD163, SLC5A3, PHLDB2, PCDH10, S100A13, CD36, FADS2, CLEC3B, TPD52L1, AXIN2, MYLK, GPC6, RIPK2, CYTH3, PIK3IP1, ST6GALNAC3, FGF13, MT2A, RHOB, HIPK2, BHLHE41, DLGAP5, PRC1, ZFP36, IL33R, RBP4, ACSL1, RCAN1, HRCT1, CLDN11, CCKAR, SLC24A1, IL16, SLIT2, HINT3, FAM20C, BMP4, CHIT1, FXYD1, MYEF2, PTGER4, RAB27B, REPS2, DGKI, CCNB2, RAMP1, PLSCR4, MYC, CYP1B1, GPNMB, PDE4D, CAV1, TRNP1, SLC1A3, RSAD2, AUTS2, PDGFC, SKIDA1, LAPTM5, GUCY1A2, PSTPIP1, CYB5A, SHMT2, SERPINA1, NT5E, ADAM12, PTGS2, ABAT, TSHZ2, ADAM33, GPSM2, TLE3, CD82, ZC3H12A, ACADVL, PRUNE2, AGTR1, FOXO1, CD9, ACKR4, FGF7, NAV2, PLA2G2A, LONP1, IQGAP3, STEAP1, ITGAX, TAGLN, RNASE4, EEPD1, KIF2C, ZNF608, CST3, ADAMTS6, ABHD5, HDAC7, HHAT, EPGN, BMERB1, FHOD3, COPS8, DUSP4, EPB41L4B, CENPE, ANKRD9, GFPT2, VWA8, KCNG1, PIK3R1, MME, FAP, KCTD12, NEXN, RAB38, S1PR3, TNC, RTN2, ANGPTL5, COL15A1, SEMA4B, PGF, RIPOR2, FGF10, FGF1, DLG3, INSIG1, PALMD, SPRED3, TYMP, NMT1, ZC2HC1C, NGEF, STXBP6, TMT1A, PTPN22, OMD, RGS3, GTPBP2, KCNJ8, ITM2B, GSTM5, FNDC1, LYNX1, SIGLEC15, GCNT1, COL8A2, SYNJ2, ADGRD1, RIPOR3, CDON, EBF3, SPON2, NR2F2, LOXL2, G0S2, AFF2, NFIA, EPHB6, DCUN1D3, PPIP5K1, SPRY2, STK32B, SLCO2B1, MT1F, SYNPO, ITGA5, ADGRB2, ALDH1A3, RFX8, MMD, POU2F2, GLRX, DHCR7, PHYHIP, PLCL1, VIT, EGR3, GALNT5, RECK, ISYNA1, ADH1B, TTC9, DOK6, TMEM64, UBE2C, SLC22A23, AHRR, RGMB, SORT1, NTAN1, SEMA6D, RCAN2, CYS1, ABCC9, DUSP1, BIRC5, SEPTIN11, ARL6IP5, ATF5, TOP2A, OLFM2, MASP1, CDH6, ANGPTL1, PLEKHG5, GBP4, VCAN, SPRY4, CDH2, IGF1, APOC1, PER1, COQ8A, TRAP1, FAM180B, GATA6, STK38, NPTX1, CYBB, PTGES, LCP1, ARHGDIB, KIF18B, TRPS1, MFAP4, CACNB2, PDK4, DCN, FGFBP2, CCND3, MMP7, GMPR, LAMC2, HSD11B1, SERPINI1, CCN3, B4GALT1, TNFSF11, FKBP5, HPSE, ETV1, PCBP3, MFAP5, JAGN1, ADI1, MT1X, OLFML2A, KIAA1755, ETV4, ZHX3, SHB, ENG, IGSF6, TIMP4, PIM1, CPT1A, AOPEP, CRISPLD2, TREM1, IL7R, SYNDIG1, GSTM3, DMKN, HSD17B7, SPI1, EPHB2, PSD3, SLC9A7, THBD, HSPA5, PDGFD, MAMDC4, DAPK2, FSTL3, MFGE8, SLC2A13, MRPS6, MARCKS, STAB1, TNFRSF11B, ITPRIP, KLHDC7B, ABCA1, NCKAP1L, SPATA13, C1GALT1, SORBS1, GPM6B, EML4, HAS1, TJP2, NEBL, ADAMTS7, IFI44L, IGFBP3, ALDH3A1, PODXL, ENOX1, LXN, TAFA5, ST14, CYP24A1, MYL9, DGAT2, GLCCI1, MOXD1, CCDC13, MX1, LAMA2, PHLDB1, HSPB2, CACNA1G, TSPAN11, PLA2G4A, CREB5, GJA1, GADD45B, CFB, HMOX1
Column: 41467_2024_45341_MOESM8_ESM.xlsx-Gene_Groups-genes

Genes (565): APRT, CD3D, B3GNT7, MTX1, GIMAP4, IPCEF1, PRMT5, BCL9L, CLPP, EPHB6, AKAP13, TNRC6A, FOXP1, MT-ND4, PLEKHO1, RPS16, CXCL2, RPS15A, CD28, ACTN4, NOSIP, CD99, CD27, STX5, CD247, CD47, ZNF891, PDIA3, SOCS1, ACP1, PHIP, KLF12, CYTIP, MICOS10, RPL9, NFKB1, TRIM59, SLC36A4, RPL39, RPS11, JAML, NSA2, BOLA3, RPL10, MLXIP, RPL4, MRPS16, CD81, TMA7, LCP1, RBM26, FYB1, TFAM, IMPA1, CLMB, ITPKB, AP1M1, APOBEC3G, ZC3H12A, STK38, RPL10A, LRRN3, CLIC1, RPL34, VIM, UBC, RAPGEF6, RCAN3, WDR48, BZW2, RACK1, TMEM63A, RPS29, SMC4, PTGER2, CD3E, SSBP4, IRF2BPL, SLC1A5, GIMAP5, GZMK, TECPR1, LEF1, TRAF3IP3, HSP90AB1, GNB5, SLC2A3, INPP4B, NARF, RHOF, PDK2, ITGA6, MPLKIP, STAT4, RPL22, ZNF138, UBQLN1, TRAT1, HAVCR2, IGSF8, DNAJB9, RPSA, PLK3, SQSTM1, ITM2C, ICOS, RPS3A, LAT, HDAC7, IL6R, ADSL, SKIL, RPS8, SIRPG, COA6, RPLP2, TCF7, AOAH, REL, ATIC, CALHM6, RRAGD, MTIF3, PJA2, ZEB2, PABPC1, RPL29, MAP3K8, KLRF1, GNPDA1, SEPTIN1, GZMH, RPL36, H2AC6, TNFRSF18, PTEN, ROCK2, ENOPH1, TSPAN14, GSTP1, GYPC, SH2D2A, POLR2L, RPL30, SRGN, ZMAT3, ARPC5, RHOT1, TMEM154, CAB39, TMEM123, KLRD1, GRAP, OAZ1, TOMM7, ADTRP, PAG1, METTL22, KLRC1, GMFG, C19orf38, SERINC5, APEX1, LY6E, TGFBR3, RPLP0, CDC42SE1, RPL13, ETFRF1, RPS6, H1-4, RGS19, RRS1, FAM43A, LFNG, CCL3, SOCS3, CHST12, H2BC15, CYFIP2, C3orf62, TAMALIN, PRF1, ZNF581, CSGALNACT1, RPL7, KRTCAP3, GNLY, RPL18, RPS7, EEF1A1, TPP2, MAML2, NCOR2, RPL7A, CENPK, IRF8, TYROBP, ADI1, CDC25B, RGS10, TRMT13, LIME1, CEMIP2, SP110, PIK3IP1, PDCD6, BHLHE40, ZMYM4, ANTKMT, CTSH, LYPD3, RPL37A, SIT1, LCP2, GPR35, NOLC1, MYCBP2, SRSF2, CORO1B, FXYD5, CCR7, JUND, RETREG1, HSPA1A, MPZL3, UHRF2, RPS28, RFLNB, ABCD3, TAF3, USP51, CDC14A, REXO1, RPS23, GZMM, CYSLTR1, TMX3, DPP4, MGAT4A, RPL35, RPS19, WIPF1, ENSA, CEBPD, ZNF721, KPNA2, IKZF1, GNG8, THUMPD3, CACNA2D4, PEX6, SOCS2, RPL8, CNN2, RAB8B, IL2RB, PCNX4, EIF3M, LDHB, CD40LG, DCAF1, TAF10, ADGRE5, EFHD2, KLF2, CD69, C1orf21, RPUSD3, CAMK4, CLIC3, LITAF, RPL12, OLA1, TOB1, TRABD2A, SUSD3, DUT, CYBA, PARP1, FLT3LG, CD63, PASK, TLN1, RPS21, CCR6, FYN, SELL, OSGIN2, PTGES3, ANKHD1, RPL31, ABHD17A, STMN3, ADD3, LMNA, RPL13A, LPAR6, ITGB2, RDX, RPS2, MARCHF9, RPL3, IFITM2, MT-CO2, KLRB1, IL7R, JMJD6, FKBP11, R3HDM2, RUNX3, IL23A, ABHD13, TNFAIP8, ST6GALNAC1, RPS14, SESN3, IKZF4, RPL23A, DR1, PLEK, EIF3E, ANXA2, MX2, AP3M2, TNFSF14, NOG, FCGR3A, RPL14, CST7, ALKBH7, MYL11, METRNL, MMGT1, RPL38, OXNAD1, SMPD1, DUSP2, EXOC3, RPL15, PYURF, ATP1A1, ZMYND8, ELK3, AHI1, TBC1D4, TMEM243, LAT2, SSBP2, RPS15, MRPS31, CCL4, CCL5, CD52, CSNK1G3, MCTP2, KPNB1, XCL2, CALR, XCL1, THAP12, LGALS1, PAK1IP1, WASHC3, SLC16A3, NACA, CD3G, MFAP5, BCL11B, RPS26, THOC7, RRP1B, BNIP3, PTGER4, HDHD5, GFUS, RUNX1, USP3, CHD7, SGTB, SOX4, PRKAR1B, FASLG, SART1, YPEL2, TESPA1, COX4I1, TGFB1, GNAQ, CD2, RPL11, ATP5MG, TLE5, ZNF430, ABCD1, RPS27, FCER1G, NAP1L4, SH3KBP1, SLC25A3, BST2, AIF1, SULT1B1, PYHIN1, MPHOSPH10, CD4, SREK1IP1, GSTZ1, RPS17, KLRC3, CTCF, RPL41, ODC1, ABRACL, APMAP, RPS9, RPL6, TNFRSF1B, RPL28, CD7, MSH6, TPT1, HCST, FAM177A1, PCF11, RPS10, MARCKSL1, MATK, RPL21, DEXI, EEF2, MYO1F, ZBTB16, SARAF, RPL36A, TNFRSF14, S1PR1, GALNT11, CMC1, FHIT, PTMA, PHLDA1, OSBPL8, CAT, HOPX, ICAM1, EIF4B, CDKN2D, LTB, RAB25, SRP19, CARNMT1, RIPOR2, FLNA, ODF2L, GPA33, PDE3B, PPA1, RPL35A, CILK1, UBA52, GZMA, HBEGF, RPS27A, TAF4B, OLFM2, NBDY, RUVBL1, KLRK1, EIF4A1, RPS4X, RPL19, YBX3, RPL32, RPL37, AQP3, RPS5, SC5D, PDIA6, CD55, WNK1, RALGDS, ARHGAP15, SLC7A5, H3-3B, CEP19, UBALD2, CIRBP, DGKA, C12orf57, ANP32B, RPS3, RPL5, RPS18, LARP1, MAP2K3, IL6ST, PRKAR1A, PDE4A, GZMB, KRABD5, N4BP2L2, NRL, PUM2, ALOX5AP, MAP4K4, EEF1G, SLC25A46, RHBDD2, NKG7, TMEM170A, SLBP, EIF3H, IRF3, RNF20, RPL18A, SRP14, RPS12, MLLT3, ARMH1, HSP90AA1, THEM4, CCPG1, BACH2, NOP53, ATP2B4, NSD3, SORL1, SGK1, RPS13, RPL23, RHOC, RASGRP1, HNRNPA3, DOCK11, RPL27A, SCAMP1, TMSB10, RILPL2, EEF1B2, NUCLEOLIN, RPLP1, PKIA, RPS20, RNF138, MAL, CTSW, BZW1, GPR183, SOD2, RPL17, ACTN1, UNC119, RPL26, CLEC2D, YJU2B, KLRC2, OTULIN, RPL27, RPS24, CXXC5, RERE, DNAJB6, RPS25, ESD
Column: 41467_2024_45341_MOESM9_ESM.xlsx-T_cells-gene

Paper: PMC10876649 (part 2 of 3)
